Source: Rummagene, which extracts columns of genes from supplementary tables. Genes are given as human symbols even where the study used another organism, and not in the table's order.

Genes (19): DAO, ADORA1, CA9, TAAR1, MAOB, CA2, JAK1, KCNA3, CA13, CYP1A2, JAK2, CA7, EGFR, CA1, MAOA, ADORA2B, CA12, ADORA3, NFKB1
Column: v1.xml-Table_3-ACHE

Genes (18): FGR, NTRK1, PLK1, AURKB, HSPA1A, AURKA, MAP3K8, EPHX1, PDE10A, PDE7A, BRAF, EPHB4, LYN, PLK4, AOC3, SQLE, CSNK2A1, NUAK1
Column: v1.xml-Table_3-PTK2

Genes (19): TLR4, MKNK1, ELANE, EIF2AK2, GSR, ICAM1, EDNRA, PPP1CA, SELE, ADRA2A, CCR4, ADRA1B, GPR35, FLT4, ADRA2B, CSNK1D, ADRA2C, PPARA, BACE1
Column: v1.xml-Table_3-SRC

Genes (19): PTPRG, F13A1, PARP1, PARP2, PIK3CA, TSPO, RPS6KB1, CLK1, BRSK2, MCHR1, ACE, FASN, ERBB2, MKNK2, IDO1, ALPL, OXTR, DYRK3, CBR1
Column: v1.xml-Table_3-TMIGD3

Genes (19): PTAFR, CCR1, HRH3, IKBKB, NFKBIA, MAPK14, XDH, TERT, RELA, CYP19A1, SGK1, CCR2, PTK2B, CYP11B2, CYP11B1, ILK, NR3C2, HRH4, PDE8B
Column: v1.xml-Table_3-RPS6KA2

Paper: PMC13589461
